Source: Rummagene, which extracts columns of genes from supplementary tables. Genes are given as human symbols even where the study used another organism, and not in the table's order.

Genes (9): RNASE4 ZFP64 C1orf94 COPB1 ANK2 SLC44A3 PRR5 MCPH1 PRR5-ARHGAP8
Column: v1.xml-Table_1-Nearest_gene

Genes (6): COXFA4 TAL2 C9orf50 ZNF536 CACNA2D1 APOB
Column: v1.xml-Table_2-Nearest_gene

Genes (6): ZNF536 APOB CACNA2D1 RNASE4 PRR5 ANK2
Column: v1.xml-Table_3-Nearest_gene; v1.xml-Table_4-Nearest_gene

Paper: PMC4224146
